Gene lists read by software from the paper's tables and supplementary files (Rummagene). Names were converted to human gene symbols, whatever the organism studied; row order is not kept.

Genes (19): FTO, METTL14, IGF2BP1, IGF2BP3, YTHDC1, EIF3A, YTHDF1, HNRNPC, ALKBH5, VIRMA, YTHDF2, ZC3H13, YTHDC2, YTHDF3, HNRNPA2B1, IGF2BP2, WTAP, METTL3, RBM15
Column: 41392_2020_453_MOESM2_ESM.xlsx-Sheet1-Correlations_between_regulated_m6A_gene_expression_and_autophagic_flux_in_the_HCC_cell_lines
Caption: gene expression and autophagic flux in the HCC cell lines were determined (Supplementary Table **S1**)  Supplementary Table 1

Genes (648): NUDT16, RAB32, RNF20, MRPL38, TERF2IP, PARP14, THOC5, MTHFSD, PWP2, ORC1, ELMO2, ABCF1, FOXRED1, BMPR2, TP53I3, MVP, PRDX4, MPC2, LLGL1, GANAB, TRIP4, BASP1, CTBS, PCM1, COX19, CC2D1B, LIN52, OCIAD2, UNC119, YTHDF1, CERS2, ORC2, RMND1, BLMH, RABL3, TYSND1, PLD1, PRPF38B, ELAVL1, HS1BP3, VPS26B, LGALSL, RCN1, PSME4, EIF2B1, CLPP, MELK, MAPRE1, TRIP13, PPP2R5D, RABGAP1L, VAMP3, NAA25, TARBP1, RAB3GAP1, ACTMAP, HMGN5, ME3, CPSF6, COG7, SQSTM1, SMAD3, NOM1, GALM, TAF1C, MTX3, WLS, VMA21, COX20, CIRBP, PTGES3, SERINC3, CAPRIN1, PTK7, PDIA5, PPP3CB, MLEC, MAN2A1, GOLGB1, EXOSC6, E2F4, WRN, TOMM34, PLEKHG4, NBEA, ERLEC1, GSN, HP1BP3, CMBL, ATR, PSMD5, FSCN1, DAB2, PMVK, CCDC158, ATM, CKAP5, MEF2D, MYLK, KNOP1, RBM39, GSE1, ZRANB3, INF2, CTTN, P3H1, UTP6, TTLL12, GON4L, FSAF1, PRR3, TSLIG3C, HNRNPU, MEA1, NRF1, LASP1, SURF1, WDR45B, MORC3, DCAF6, QRICH1, PICALM, HSPG2, TUBB3, NUP188, FABP5, TAF12, CDKAL1, ITPR2, MAP7D1, SURF2, SNX1, RPRD2, MAP2K5, MED1, OPTN, GAPVD1, AUH, UPP1, GEN1, DDX56, TARBP2, DHX8, SPECC1, PAK1, DPYSL3, ST3GAL2, MRPL39, HSD17B12, TBCE, PYCR2, ESS2, PRP4K, RAB35, PDCD4, ZNF146, MAPRE2, ELOB, UCHL5, CUX1, MLF2, RAE1, SART3, MIA3, LDLRAP1, CDK5, MIS18A, SMAD2, ARHGAP12, MOV10, ABHD17B, COA4, MAPKAPK3, LARP7, NMI, ARID4B, PURA, EIF4EBP1, SLC1A5, SRSF9, DNAL1, DECR2, GKAP1, OTUB2, PDIA6, IRF9, MRRF, KIF14, DNTTIP2, CTBP2, RMDN1, POLR1F, GCC1, MRPL23, STX10, LAMB3, ZMYM1, CDCA8, ATG14, WDR43, THEM4, ARHGEF16, RMI2, TARDBP, CRNKL1, UBE4A, EEF1AKMT2, PKN1, RC3H1, KYNU, EXOSC7, PSMD6, TUBGCP3, LRIF1, PLCB4, FLYWCH2, PDS5A, LHPP, PSMD2, UBE3C, GTF2B, CUL4A, EIF3A, DPM1, LACTB2, E2F5, CDK17, MTERF3, UBE2V2, TTC39B, NCBP3, CCDC88A, ENDOG, RHEB, CTBP1, ARHGEF26, PLCH1, TFAM, RALY, CUL7, ITPK1, UBXN2B, SOWAHC, PPP2R5A, PDCL, HERC4, TMOD3, SLC39A14, DNLZ, TRIM25, POLA2, SERF2, LSM12, PLEC, IFIT5, HKDC1, CAP1, ROCK1, FAF2, ARL13B, SLC7A6OS, SRSF3, COQ5, TCIRG1, DDX10, ATP6AP1, SF3A1, BMS1, FKBP5, RIPK1, OS9, TSLIG3B, IMMT, TMED2, SORD, PDCD11, SMC1A, TPRG1L, NUP58, SAMD9, EIF4H, TAB1, CCT2, SF3B3, SF3B4, CDK11A, CDC37, DYNC1I2, RASA3, EMC4, DHX34, FKBP3, HABP4, RILPL1, DNAJC21, SNX17, INA, GLYR1, STXBP2, PPP1R7, POLD3, RPUSD4, MESD, SFT2D3, NAE1, CASP8, RABEP1, HAUS1, RALBP1, DPP3, ADAM9, TRIP11, SAFB, PRPSAP1, IFI35, FHL3, POT1, TBC1D20, GNL2, TAF7, UAP1, MSMO1, RRS1, RIN1, DIP2A, LRRC58, TCEAL1, APH1A, UBE2S, SLC25A3, VLDLR, ATG2A, TST, FASTKD1, TUBB2A, NONO, FAM50A, SPTBN1, BOP1, LAGE3, ERCC6L, INTS11, ODR4, ARFRP1, SEC23B, ITGA9, TRAM2, DBN1, AMPD2, UBE2V1, STAU1, TBC1D10B, DYNC1H1, TPBG, TXNL4A, UTS2, TGFBI, CLSTN1, SLMAP, AAK1, CAMK4, NAA30, ACSF2, MTM1, DDX39B, GSTO1, EPB41, RAB6C, DECR1, ARMH3, NOMO2, MPP1, FHL1, PWP1, SPOUT1, NCOA2, SAFB2, R3HDM1, NADK2, USP10, HDAC1, MTFR1, FNDC3B, AP5B1, CCDC6, DNAJC3, EDRF1, BCL2L1, SLC75A1, QSER1, STX5, C3orf38, MRPS9, ADAM15, FKBP8, G3BP1, ALKBH1, MAPK7, PAK2, UBAP2L, MAP7, LAMC2, ZNHIT3, MRPL49, ACOX1, SHB, ZYX, TBCC, MOGS, PUM3, WTAP, GK2, DSN1, URB2, GALE, OGFRL1, ZNF326, EOGT, ZRSR2, TRIP10, KPNB1, GOLGA4, NOL9, RBBP5, TAF5, PTGR1, HABP2, RHOC, ETFDH, RHOG, CUL3, DLGAP5, TRIM14, SPTAN1, MRPS18A, KCTD12, MTFMT, SRSF10, CLINT1, DGUOK, CKS1B, FZD2, SMU1, ALKBH6, TOP3A, HIKESHI, CYTH1, VPS72, HNRNPA0, IAH1, HMGCS1, PKN2, ITPKC, EIF2B5, MPV17L2, KEAP1, PTK2B, PRKDC, SPDL1, MSI2, MCM6, FAM241B, MORF4L2, TRIM28, TRIP12, GLE1, COTL1, TTC38, EMC2, RBM3, PPP2R5E, PYCR3, PHACTR1, RRP1B, CYBRD1, ZC3H13, TRADD, PLS1, SRSF5, RAB31, TERF2, MIX23, ADRM1, LPIN1, PREPL, CLEC16A, TMEM201, ACSF3, DDX59, SNTB2, LENG1, DCD, TIMM50, UGP2, ZNF638, KLHL22, PPA1, TSR1, ATP2B3, AIMP2, CNTNAP1, ZNF318, C5orf22, SETMAR, MMAA, CDK6, BRD3, TMED1, RCN3, NSDHL, STK3, IFI16, GINS1, RMC1, AATF, LACTB, PCID2, SNW1, PAFAH1B3, TMF1, CNTRL, SF1, CEP170, ALDH1L2, PUM1, OTUD4, RBBP7, AGK, SLC25A35, ANO6, RNASEH2B, SH3BGRL3, CUL1, PDAP1, SF3B2, YIF1B, MAD2L1BP, LARS2, PCK2, DDB1, RELA, RCN2, LRRFIP1, TDRD12, RTN1, GFUS, C2orf76, CTC1, MED23, TOMM20, EIF3I, NUS1, CDK13, PRPF18, TAF11, CBFB, RSPRY1, PFKFB3, NHERF2, HNRNPD, ESPL1, HSDL1, TMEM63B, CBX3, FOXK1, TP53BP2, TLCD1, TIMCC, SF3A2, EEA1, MXRA7, ATP5PB, UGCG, NCAPD2, SLC7A5, ATP6V1F, SLC39A6, PCBP1, PPIL2, TTF1, XRCC4, TRA2A, TRIP6, ACAP2, BECN1, ERH, IL18, TUBB8, CCDC124, NUMA1, DR1, PIN1, EFTUD2, RARS2, PFKP, TIAL1, RSU1, TRMT5, IL13RA2, GNA13, PDZD11, FLNC, SNAPC3, PEA15, PCBP2, DSG2, SKIC2, FRG1, SRSF6, PSMF1, ABRAXAS2, LMNA, UGT8, DCTN2, ISOC1, REEP5, EFHD2, KARS1, LGALS12, ITPR3, ARF5, FADD, LBR, AIG1, STK38, HERC1, ZBTB10, TUBB, ARHGAP29, TDRKH, CNN3, NDUFA9, TIMP1, DAG1, PTPN14, UVSSA, IDI1, C18orf21, NDUFA5, NAB2, FOXK2, NHSL1, FSIP2, CEP55, GPATCH4, MDC1, HERPUD1, UAP1L1
Column: 41392_2020_453_MOESM6_ESM.xlsx-Sheet1-Unnamed_1
Caption: YTHDF1 knockout cells (fold-change ≥ 1.5, P < 0.05) (Fig. 5e and Supplementary Table **S5**)  Supplementary Table 5

Paper: PMC7900110
